Paper: PMC10913609
Gene lists read by software from the paper's tables and supplementary files (Rummagene). Names were converted to human gene symbols, whatever the organism studied; row order is not kept.

Column: 12890_2024_Article_2921.nxml-Table_1-P-value
Genes (8): CAV1 CD109 FTH1 HIF1A NCAPD2 NF1 PCNA RB1

Column: 12890_2024_Article_2921.nxml-Table_2-P-value
Genes (9): CAV1 FTH1 HIF1A NCAPD2 NF1 PCNA PLK2 RB1 UBE2T
